Paper: PMC5302945
Source: Rummagene, which extracts columns of genes from supplementary tables. Genes are given as human symbols even where the study used another organism, and not in the table's order.

Column: oncotarget-07-56690.nxml--Mature_miRNA
Caption: evidences, so they were neglected here. The validated miRNA-mRNA interactions were shown in Table **4**  Mature sequences of miRNA signature and experimentally validated mRNA targetshsa-miR-101-5pARNTLCXCR4ZEB1DOHH
Genes (18): ARID1A, ATM, ATP5F1B, ATXN1, DNMT3A, DUSP1, EED, EZH2, FBN2, FMR1, FOS, MCL1, MEIS1, MYCN, PTGS2, SOX9, STMN1, SUZ12

Column: oncotarget-07-56690.nxml--Targets
Genes (14): APP, EGR2, EP300, FLT3, IGF2, MYB, NFE2L2, NOTCH3, P2RX7, PRKDC, PROM1, RAC1, TP53, VEGFA
